Paper: PMC8935690
Source: Rummagene, which extracts columns of genes from supplementary tables. Genes are given as human symbols even where the study used another organism, and not in the table's order.

Column: 13567_2022_Article_1037.nxml--Original_gene
Caption: their reliability by qRT-PCR. The primers were designed according to the cirRNAs position (Table **4**)  Primers used in differentially expressed circRNAs validation by qRT-PCR methodKPNB1VPS35CEP192DDX39ADICER1HSPA4RCC1USP48
Genes (8): CEP192 DDX39A DICER1 HSPA4 KPNB1 RCC1 USP48 VPS35
